Paper: PMC6311270
Source: Rummagene, which extracts columns of genes from supplementary tables. Genes are given as human symbols even where the study used another organism, and not in the table's order.

Column: ECAM2018-8305892.nxml--Group
Caption: absolute factor load values that were larger or equal to 0.20 were listed in **Table 5**  Common factors and their corresponding traditional Chinese medicine syndrome elements of interpretation of cause, and location of diseaseEntireF2F3F4F5F6F7F8F9F10ShiXuMix
Genes (8): ATP5PF F10 F2 F3 F5 F7 F8 F9
